Paper: PMC4741810
Gene lists read by software from the paper's tables and supplementary files (Rummagene). Names were converted to human gene symbols, whatever the organism studied; row order is not kept.

Column: oncotarget-06-33893.nxml--Primer_name
Caption: (Roche, Basel, Switzerland) according to the manufacturer's instructions. RT-PCR was performed by standard procedures [8**1**]  Primers for amplification of genes used in this studyForward sequenceNDRG1OCT4NANOGSOX2ALDH1β-actin
Genes (5): ALDH1A1, NANOG, NDRG1, POU5F1, SOX2
